Paper: PMC8252845 (part 20 of 57)
Gene lists read by software from the paper's tables and supplementary files (Rummagene). Names were converted to human gene symbols, whatever the organism studied; row order is not kept.

Column: mmc5.xlsx-TotalGO-Unnamed_105
Caption: Multimedia component 5
Genes (495): THBS1, POU4F2, AXL, BDNF, ITCH, HERC4, CACNA1C, CASP3, TGFB2, EDN1, TGM2, HIPK1, ERBB2, SOD2, ITGA5, FOXP3, MYD88, TIMP2, SMAD4, YES1, JAK3, METTL3, BCL2L1, NFYC, PDGFRB, SHC1, TAF9B, ZAP70, CEBPB, EGLN1, MEF2C, MITF, S1PR1, MSH3, GRM4, RAB11FIP1, KPNA4, PIK3CA, RHOC, SREBF1, SLC26A3, GATA3, GDNF, ARID3A, CDKN1B, SRR, PIM1, ARID2, CDK1, MTUS1, CASR, RAP1B, DOCK7, GSTP1, FOXO3, DDR1, RAB5A, LLGL1, NCOR1, CAV1, CPEB4, HADHB, IL1B, PCK1, ADAR, SYK, CDC42, RAP2A, FASN, CCR6, CPEB2, BTK, EFNA3, NR4A2, NOTCH1, TSG101, PRKCZ, RTN4, DLL4, IGF1R, PDE4B, TCF12, ALPK2, NMI, BMP2, TCF7L1, LDLR, SATB1, FOXA1, PROX1, CCNT1, BRCA1, TGIF1, DAPK2, RNF43, PIK3CB, TRIM68, GMNN, E2F1, SRF, TRAF6, CHD9, LASP1, IL6, ARPC3, PTPN11, JAK2, TRIM11, PHLPP1, PER1, NEDD4L, MAP3K9, MAPK14, CXCL10, CRIM1, STAT6, RHO, PRKCD, ARF4, ESR2, TNFSF11, BAX, PTPN14, STK11, PRKDC, DDAH1, EP300, MCAM, APOE, DUSP1, CDK8, MYADM, ATF6, FEN1, REV1, PEA15, CTNNB1, POSTN, TRIM71, HOXA7, ILK, IL25, SMAD3, PDGFRA, IRF4, LDOC1, ARHGAP26, SELE, WNT1, TRAF2, NANOG, H2AX, TGFBR2, KLK6, LIN28B, CASP8, LTF, ACVR1, ANGPTL4, HSPA8, MAPK9, SPP1, OLR1, MEF2D, ATG5, WT1, HSF2, FCGR2B, LATS2, MEOX2, HNRNPK, NR3C1, ETS2, CHUK, CSF1, AHR, PLXNB1, CD226, IQGAP1, SAMHD1, DNM1L, SRCIN1, KLB, PKD1, CROT, CAPNS1, SPIN1, FZD5, DMD, CKB, ANK3, RORA, KDM5B, ABL1, TUSC2, TRADD, ID2, IL12A, PPARGC1A, PRKCB, SCARB1, PTP4A3, IMPA1, ADCY6, ERBB4, PTK2, BCL2, ABCC1, TP73, GJA1, UGT2B17, KLF4, MAFB, MAP2K3, ANLN, SNAI1, CDKN2A, PITX1, DUSP2, IGF1, HIF1A, RAC1, PKD2, PTCH1, GRB10, WNT3A, NOD2, FGFR3, ABCB11, OSTF1, CDK2, EN2, ACSL4, PDIA3, PODXL, PAK2, HECTD2, ATP5F1B, FBXW7, BMP6, SPRED1, NR2E1, RAB14, STAT3, HSPA1B, HNF4A, UQCRFS1, KLF11, MGST2, MDM2, IKBKE, BCL6, SMAD2, CD40, ARL6IP5, JCHAIN, PAM, JAZF1, PGR, APOB, PBX2, SLC11A2, CNR1, CCNT2, GPC3, BMP7, LOXL2, RHEB, PCBP2, MYB, TACC3, BCL2L11, INTS6, ARHGEF2, ATAD2, AKT1, NPAT, SRC, MAP2K7, FGFR2, RRAS, RABEP1, EIF2S1, CDH1, STMN1, DICER1, SET, RCOR1, PLK1, RASGRP1, RET, ECM1, DYRK2, CEMIP, UPF2, DNAJA4, PRKAA1, GNAI2, SOX7, HRAS, MAP3K5, CADM1, PRKCE, TNFSF13, ACTR2, LEFTY1, SMARCC1, MECP2, NODAL, TLR3, TGFBR1, MXD1, PIK3CG, NR5A2, ACTB, FADD, PCBP1, CTHRC1, HMGA2, HOXB8, PPARG, POR, NR0B1, SLC6A4, SKP2, NBN, COXFA4, PA2G4, ING4, DLC1, RBL2, SKI, CDKN1A, CTCF, TP53, SDCBP, IGF2BP3, SMAD1, CRKL, KIDINS220, GREM1, RYR3, HMGB1, DERL1, TERT, TBPL1, PPP2R2A, VAV3, TRIM32, CDX2, TWIST1, TP63, SNCA, IGFBP3, CYBB, CRTC1, TGFA, IFNB1, NRP2, PIK3CD, NOS3, BECN1, RASAL2, MTHFR, CXCL8, HPGD, VEGFC, PCNA, NDST1, RCAN1, TIAM1, IFT88, TAF5L, PTGS2, USP13, IRS2, MET, ACVR1C, PIK3R1, TSPYL2, FAS, CLU, LAMC2, IL13, GLI3, PXDN, CA2, CCNB1, FXN, MBD2, S100B, FGA, TBXA2R, TBXT, KAT2B, RUNX2, MAGI2, AXIN2, HDAC4, ATXN1, APC, HIPK3, YOD1, RAB27A, IGF2, NET1, PRKD1, KRAS, DYRK1A, KCNN4, AGTR1, CDC7, ROCK1, DOCK3, MECOM, NTRK3, ITPR1, GPC5, NOTCH3, ARNT, DTL, INHBB, ACVR1B, NFATC3, RAB1B, CREB1, DVL1, WNT7A, CCR1, HOXA1, CBLB, NR1H4, TRAF3, SGPL1, SIX2, NFIB, TNFRSF11A, ICOSLG, MAP3K7, ZEB1, ARID4B, WNT4, TREM2, RHOA, RHOB, ADAM9, EZH2, CASP7, REL, RAB5B, PTEN, EGFR, LAMC1, LIMK1, SFRP2, NCOA1, SOX9, SMAD7, UBE2I, CCL5, IL12RB2, HPSE, MBNL2, PTPN2, PSMG1, APP, RAB13, HDAC1, VHL, UBE2A, HOXC13, FBN2, BACH1, ANG, TLR4, CDK6, TNF, TF, CCL20, ALCAM, STAT1, PSME3, MGMT, ELF5, JUN, COL5A1, VEGFA, SP1, FOXF2, NOTCH2, POLD1, GPM6B, RELA, SOD1, UBR5

Column: mmc5.xlsx-TotalGO-Unnamed_106
Caption: Multimedia component 5
Genes (500): MAPK7, TBXA2R, DEFB1, AXL, ACVR1C, TNK2, MEN1, JAK2, CIAPIN1, FUT8, MORC3, PTGER4, PIK3CA, HSPA8, CDK4, STIM1, CXCL10, MTSS1, TCF21, RBL2, YWHAG, CSF1R, HOXB5, TAF5L, IL6R, BACH1, BNIP2, HMGCR, NCAM1, PIK3R1, PAX6, GJA1, APP, PBX1, IRF4, RPS6KA4, VAV3, BCL2L10, RRAS, SOD1, ABCG2, PPARG, DKK2, CD8A, KCNH1, TAB2, TGFBR2, APOE, TOPORS, SOCS2, PIK3C2A, NKD1, BSG, TWIST1, KDM6B, CNR1, SYK, BMP2, PLAG1, CCDC88A, PRKAA1, CDH5, PRKCZ, AGTR1, MEF2A, SLCO1B1, RASGRP1, MBD2, JMY, HIF1A, CCN2, DKK1, CDKN1B, CTCF, STAT5A, PRKAB1, SDHD, REST, GATA6, LATS2, TIMP3, ACTR2, TNFSF13B, RASA1, DDR1, GFRA3, IRS2, SMAD5, PDGFRA, UBE2N, BCL2L1, GSK3B, IFNG, PIKFYVE, SPRY2, MMP3, ROCK1, SFRP2, FOXP1, WNT1, FADD, RNF2, CDC7, CCNE1, TNIP2, PRKG1, YY1, PRKCH, MAGI2, UBQLN1, E2F3, DNMT3A, AR, DAPK3, KIF1B, CREB1, PRKDC, GNAI2, BECN1, AKT3, CCNT1, RAB14, SMAD7, SNAI3, MAP3K5, GPM6B, COL3A1, PTGS2, RHOA, APC, CPEB1, RASSF2, ARF4, CARD10, PIK3CD, XRCC5, TBXT, IQGAP1, RAC1, TFRC, HRAS, SHC1, NR3C2, CD40, SKP2, CXCL8, VEGFA, PCGF2, TLR3, CDC42, KAT2B, RNASEL, SMURF1, ARHGAP26, LTF, BMP6, RAP2A, BCL2, SFRP4, NPNT, PTPN11, CXCR4, NOTCH3, RHOB, ABL1, CDK2, WT1, CYP7A1, ABCA1, HNRNPU, SLC2A1, PTK2B, HDAC2, H2AX, JUNB, KDM3A, WNT4, KIT, TCF7, ERN1, VPS35L, VHL, RPS7, MTOR, NTF3, CYBB, RUNX3, S1PR1, IRF1, FAS, IGF2BP3, ABL2, IGF2BP1, HSPA4, HPSE, ZFP36, RARB, HNRNPK, TBK1, TCF7L1, PTPRD, UBE2A, CCNL1, STAT1, MYCN, SERPINI1, TAB3, PPP2R1B, CDC27, CCNA2, SLC1A1, CCNF, SRF, CDC25A, NF1, GLUL, ZBTB4, TP53BP2, FGFR2, HADHB, MAP3K1, SGPL1, VLDLR, JUND, MASTL, ERBB3, BIRC5, SRC, HSF2, MYD88, INPP5F, NID1, EIF4G1, CXCL5, NR0B1, CD24, MSH2, NRP2, PDGFRB, EGF, PTPRF, JARID2, NCOR1, N4BP1, ITCH, SOD2, RAX, CDK1, HOXD8, CHRM1, NTRK3, IRF5, UBR5, MAP2K1, RAP1B, FCGR2B, HDAC9, MDM4, CPT1A, IL25, MSC, OXTR, SAPCD2, NEO1, ID1, SH3GL2, FANCA, STAT3, POU5F1, FZD7, IGFBP2, HMGA1, ERBB4, PKIA, ABCC1, ITGB1, ICAM1, PLK1, LDLR, RBFOX2, TGFA, PPARGC1A, MEOX2, EGFR, ERGIC3, CDKN1A, ERCC2, SPARC, STC2, ALOX5, SMAD1, COL5A2, FLOT2, KCNN4, TFAP2A, SNAI1, BCL6, INPP5J, FOXP3, MYC, FGB, ELF4, STOML2, MEF2C, SLC6A4, SPP1, PIK3CG, AGO4, JAK3, KLF2, UGT2B15, NR4A2, GATA3, CXCL12, BCL10, CARM1, LEFTY1, CAMK2D, KIDINS220, CRKL, RAB13, AKT1, AMOT, CCR6, RAD50, TGFB2, SOX4, THBS1, PKD2, XRCC2, CYP2U1, NKX3-1, ACSL1, MSH6, IL12RB2, MYADM, GMNN, TYMS, FOXO3, FGFR1, RUNX1, RAF1, STMN1, DNMT1, RFX6, ERBB2, EDN1, CENPF, JAK1, DDIT4, TRIM11, DAPK1, HOXA7, ARHGEF2, E2F6, CASP8, LEF1, RHEB, PDE4B, CCNT2, IL12A, PDGFB, PDGFA, AKT2, PRDX1, CAB39, CCL5, PPARA, MYO1D, UBA7, ARID4B, IGF1, ESR1, HDAC8, NR1H3, TRIM8, SPHK1, PRDX3, RAD51, RDH10, ACKR3, BBC3, PKD1, DOCK3, DNAJC27, NOTCH2, DAB2, PA2G4, GSTP1, FZD3, DLC1, PIAS3, ROS1, BCAR1, FMR1, IRAK1, CBL, STAT6, DLL1, BCL2L2, EIF2S1, MLH1, ATP5F1B, CEBPB, ATM, ETS1, SUFU, TERF1, PRKCE, IFNB1, HMGB1, ADRB1, ILF2, TOMM20, MAPK8, SMAD2, MAP3K7, LRP1, MAP3K10, CDC40, GCSAM, IL6, TNFRSF12A, HSD17B1, IKBKE, PAX8, IL17A, CDH2, PODXL, TCL1A, BRCA1, TNFSF13, BMPR1A, MITF, SETDB1, GPD1, AURKB, SLITRK1, CASR, PTEN, CAPN6, NCSTN, DNM1L, FOS, EED, HAS2, SYNCRIP, ENG, ACVR1, RXRA, SKI, ING1, IL10, PAK1, GRSF1, TRAF2, NEDD9, PTPN2, PTK2, MUC1, TCF3, CARD11, RB1, S100A8, RET, CSNK1A1, WNT3A, CCNB1, ANK2, NODAL, DMD, EPAS1, PATZ1, SELE, PROX1, LAMC1, DHFR, CDH1, PKNOX1, ABCB1, IRS1, RERE, SPRED2, NPEPL1, EGR2, SMAD3, HDAC4, AXIN2, TRIM24, EIF3J, PTPRO, BMPR1B, TRAF3, YOD1, CCRL2, RAB18, TLR4, FGF2, FOSL1, SSRP1

Column: mmc5.xlsx-TotalGO-Unnamed_107
Caption: Multimedia component 5
Genes (498): MYLK, HDAC8, TP73, CDH2, GAPDH, ALCAM, NOTCH1, MYC, SOX9, RASA1, TRIM8, COL4A2, TRAF6, CCNL1, SIRT6, CSF1R, YY1, PTP4A3, CDKN2A, TNFAIP3, GNG13, MMP14, SLC1A1, CCL7, SMAD2, FXN, SDC1, NR1H3, IFI27, LRP6, RAB27A, MAD2L1, PTPRF, ABL1, COL3A1, VEGFA, MAP4K3, TFPI, RBP2, IGF1R, CRTC1, PPP1CC, CRKL, LNX2, METTL3, HTR2C, PPARA, TRAF4, CLTC, GSK3B, DDIT4, ANXA1, KLF15, LEFTY2, FADD, FLOT1, TP63, TRIM24, CDC40, FUT8, PRKAA1, TJP1, RXRA, TFAP2A, TIMP2, EGR2, IQGAP1, IKBKE, GCM1, PIK3CA, PRKCB, ATM, NOS3, NUMB, HMGCR, CHD9, FOSL1, BCL2L1, ITPR1, IGF2, ULBP2, CDKN2C, VAV3, TSHZ3, TNFRSF11A, GNAI2, CHEK1, RFX6, SOCS3, ULK1, TWIST1, DTL, MGMT, KLB, SOCS1, WASF3, ACTB, IKBKB, MAPK8, TSG101, MTTP, MYO1D, AURKB, GREM1, CXCL10, AGPAT2, BNIP3, RAB12, NOD2, GNA13, MARF1, CDK4, LAMC1, TLR4, SDC4, CCL20, HSD17B1, MEF2A, SUFU, AGTR1, EGF, KDM6B, HMGA2, MCL1, HNRNPU, S1PR1, FOXC1, MRE11, TGFBR2, TP53, EIF4G1, PADI2, FOXO1, BMPR1B, EPHA5, PHLPP1, CDH5, ADAR, PKN2, TIMP3, ZNF561, KLF2, MDM2, HNF4A, LEF1, PRKAR1A, EED, TF, RHOB, RARB, PSMD9, PRKCZ, SMAD7, MTOR, FGFR3, SOX2, APP, BACH1, MAP3K12, PAK2, CTCF, LHCGR, TCF3, HOXB7, CAB39, BTG2, BMAL1, SYK, PAM, BCL11A, AQP4, GLUL, MAP2K7, NF1, HMGB2, AKT3, GATA6, TNFSF11, TRIM71, IL17RB, SGPL1, VPS4B, IRF1, HIF1A, CBL, SLC22A3, SMN1, ARL6IP5, MASTL, TFRC, ARHGEF2, SMAD3, HTR1B, FAF1, MMP9, PRKACB, EGFR, IGFBP5, TRPS1, KIF26B, SOCS6, YWHAG, ARNT, TRIM32, KIT, MAP2K1, PDE4B, ETS1, GPS1, MT1M, SMARCC1, RAP2A, CLOCK, RBL2, PCGF2, BAX, MT-CO2, NBN, PPARG, SPIN1, CNR1, PTBP3, ZEB1, MEF2D, TNFSF12, PTK2, ITCH, DNMT3B, RAPGEF2, RPS7, CXCL12, FGF2, FOXA1, TP53INP1, NODAL, BRCA1, VMP1, NOTCH3, NPC1, CASP3, ERBB3, KAT2B, INPP5F, IRF5, SRC, COPS8, PTCH1, DLC1, CSF1, GFRA3, TLR2, BMPR1A, PRDM1, MEF2C, NCAN, FGFR2, JUNB, FGFR1, ARHGDIB, CCR6, RAB18, DICER1, TRAF2, MAP3K7, MET, ABCG2, BGLAP, DDR1, BCL9, ACTR2, CDK6, TRAF7, IFT88, CCNT2, OLR1, HIPK3, VHL, SMURF1, SLC11A2, PIK3R3, CYP11B2, CTNNB1, SIX2, MAP3K8, NFATC3, GPNMB, CCR1, ATAD2, DVL1, NTRK3, PDGFRB, PRKCE, CXCR6, RASSF2, POU4F2, STAT5A, PRKD1, PPP1R10, HRAS, TDG, EDN1, CEBPB, CREB1, IGF2BP3, RAB1B, ARIH2, MAP3K5, ZFYVE9, NMI, SIRT2, FOXE1, VAMP2, DLL1, ANAPC16, MAOA, CCNT1, NCOR2, BMP7, EIF3J, NCOA1, JARID2, SUZ12, MPL, SDCBP, COL4A1, ST3GAL1, CCN2, PTPN14, IL10, ILK, TNF, ZBTB4, GOLT1A, PDGFA, CUL2, AKT1, PTGER4, FZD5, PIK3CB, BMP6, ELMO2, SRF, FGF7, CHUK, LOX, ACVR1B, MAPK14, IGF1, EFNA3, FOS, POSTN, MECOM, RUNX1, TNKS2, MEOX2, RAB24, BNIP3L, PAX6, CXCL8, CARM1, SOX4, BMPR2, S100A9, SEMA4D, SRSF1, ACSL4, JAK3, INHBB, NR0B1, FBXW7, PPARGC1A, PCNA, PRKDC, ACVR1, INPP5J, DDAH1, SNAI2, RAC1, TGFB2, PATZ1, DOCK7, PROP1, SMAD4, FBXO11, SMC1A, MXD1, PTEN, JUN, GRB2, ERBB4, DKK1, MTHFR, ANG, MBD2, JAK1, SETD2, ANK2, INPP5D, FMOD, HLA-G, CCL5, EI24, GRM7, SIRPA, MYO10, CTHRC1, COMMD1, L1CAM, GSTP1, IL4, PEA15, BID, ERN1, MAPK3, RB1, MEN1, STIM1, PDGFRA, NR2E1, LIMK1, PIK3CD, JAG1, CASR, ATXN1, TBK1, ROCK1, SOX7, IDH1, WNT4, RET, CD274, IL11, GNAI3, PLK1, HSPA1B, RAD21, MAFB, SAPCD2, RUNX3, STAT6, TOPORS, WNT7A, APOA5, STAT1, HOXC13, ATP5F1B, KIF23, FUT4, SEC24D, DAPK2, AXL, RND3, SPAG9, MYADM, LRRFIP1, WNT3A, SMAD1, ZIC3, SREBF1, CTNNBIP1, NOTCH2, BDNF, NCOR1, ARID4B, PTGS2, LEFTY1, ABL2, SNAI1, ACKR3, EP300, CDK16, CD44, RBL1, CDH1, CROT, PRDX6, TBXA2R, SPHK1, G6PC1, ITGB3, MMP16, BRCA2, BCL10, STAT3, TRADD, MLH1, MRPL18, APOE, IRAK1, ADAM9, MEIS1, SAMHD1, RNF2, RELA, MCM8, IL6, CD8A, EGLN1

Column: mmc5.xlsx-TotalGO-Unnamed_108
Caption: Multimedia component 5
Genes (502): IL13, CCNT1, AHR, TGFB3, MEIS1, TGFA, MYD88, MBNL2, ASF1B, ROS1, ANGPTL1, PPM1D, ATP4A, ILK, RAC1, PRKCE, ROBO1, PRKCB, MTA2, MXD1, CCNF, TRIM32, PTPN1, INHBB, BCL10, ATR, GSK3B, PAPPA, HES1, TM6SF1, RAB5A, TERT, KLF2, TP73, YWHAG, RB1, RRAS, RICTOR, ZEB2, TFAP2A, ZEB1, THBS1, PTCH1, GLUL, HPSE, MICA, PDE4B, NCOA3, DKK1, PIK3CB, IL12A, TBC1D8B, FOXO3, NRP2, WEE1, TWF1, SOX7, WNT10A, PIK3R1, IRS1, PPARG, KAT2B, GATA6, SELE, RHEB, ANXA2, RAF1, LAMTOR5, MASTL, SPRED2, ATG5, BCL2, BMI1, DMD, KRT5, RAP2A, RORA, BSG, ADAR, CLTC, ACTG1, NR1H3, TFRC, RAB24, MECP2, OXTR, E2F6, ID2, HK2, CDH2, FAF1, KRAS, SMAD7, ABCB1, LDLR, SPARC, BID, PDGFB, GADD45A, ETV1, KIF23, WNT3A, PIAS1, CDK2, ERBB4, PRP4K, MEF2C, GATA3, ICAM1, FASLG, CD40, FKBP5, SYK, MAP3K10, ACVR1C, CBL, BTK, KSR1, FXN, CCNE1, BTRC, FUT8, COMMD1, CYLD, TNFAIP3, SOCS6, BRAP, CENPF, FURIN, YOD1, IRS2, ECM1, GSTP1, XRCC5, ING4, PA2G4, DLC1, CEBPB, PPP1R10, SFPQ, ACKR3, CCR6, PTGS2, PEA15, PITX1, ZFYVE9, APAF1, EGFR, MEOX2, HNRNPD, JAK2, IQGAP1, SDC4, HPGD, CAMK2G, SPRED1, MALT1, JUN, RUNX1, CXCL10, ATG7, CTCF, WNK1, KDR, SMAD4, SNCA, NR3C1, NR5A2, E2F3, TRAK1, AXIN2, NOD2, TBXA2R, SMAD1, BCL2L1, SLC31A1, TCF7L1, DEFB1, TNF, HMGA2, APOA5, FLOT1, TCF12, CASP8AP2, PRDX6, IL34, VEGFC, PDGFRB, VPS4B, ANLN, MCM3, SPHK1, FBXO11, TP63, SFRP2, MYC, JAG1, TACC3, ALDH5A1, FOXF2, NFATC3, ZAP70, RET, NANOG, PAK4, CTHRC1, GFRA3, FMR1, MMP16, ZNFX1, ROCK1, MEN1, PRKCD, TAF5L, IL6, FZD3, SETD2, FCGR2B, ACTB, LIF, BCL2L11, THRB, KCMF1, TLR4, CIT, CACNB3, KLHL5, PTPN11, CAV1, OTUB1, CCL7, POSTN, PGR, NR4A3, SH3GL2, SRC, SOD2, CDC42, METTL3, SIRT7, ITPR1, STOML2, TNFSF11, SOX9, ARL6IP5, CDKN1A, MTA1, SERPINH1, ARID4B, POR, NOTCH1, APOB, NCAPG, FZD7, COL4A1, ESR1, PDGFA, JAZF1, MAP4K4, CROT, CPT1A, ANXA1, GPS1, LAMP1, CCL5, TFEB, IGF1R, ATF3, STAT3, SATB1, HOXC13, HMGB2, HDAC4, APP, NTF3, BMP7, GJA1, TP53BP2, TGFBR1, RPS6KA4, AKT1, AKT2, RAB1B, BMP1, SIX2, CSF1R, TP53, HDAC6, DVL1, PKD1, AURKB, MAPK9, FKBP1B, NODAL, APC, SMAD3, ATG4D, PTPRD, GOLT1A, CHD4, HMGB1, AKT3, STMN1, FGF2, SMAD2, PCNA, ZIC3, FEN1, TRIM8, IL12RB2, EPHA5, CASP3, ZFP36, SRF, UBE2I, YAP1, PURA, STK4, SCO2, LAMC2, LZTS1, NCOR1, PAK2, TNFRSF10B, ARHGAP5, ANG, TRAF4, DOCK5, PSIP1, FGA, SAMHD1, EDN1, NEDD9, HRAS, ABL1, SRSF1, PIK3CG, TGFBR2, EPHA2, MET, SLC11A2, NBN, PER1, FGFR3, EHD2, KIDINS220, CADM1, CXCR4, ZNF513, PROX1, LPL, IFNG, NKD1, CAB39, PTK2B, CNR1, TTK, CD24, SOX4, HTR1B, DUSP1, FOXQ1, SEC24D, WNT4, ITGA5, MMP14, EIF4G1, NTRK2, TP53INP1, SRGAP2, LIN7C, NF1, ERBIN, HIF1A, FOXG1, FGF7, CTBP1, SDC1, PCGF2, JUND, VEGFA, IRF1, LOXL4, ARF4, BRCA1, BDNF, HSPA1B, BRD7, MAP2K1, ERBB3, IRAK1, IGF2BP1, TIMP2, ADAM9, SLC26A3, TRAF6, VAMP2, EGR2, IL1B, NOTCH2, NR4A2, STAT5A, ITGA9, PRKCZ, GNA13, PDCD10, PICALM, CCRL2, IGF2, KLF6, STAT1, TGFB2, MAPK3, EGLN1, CCR1, GPD1L, CAPNS1, PRKG1, TFF1, LRP6, CDX2, FGF11, PAK1, DNMT3A, QKI, MAPK7, GMNN, SEMA4D, RBL2, INPP5F, MTOR, L1CAM, NTRK3, UBE2C, PRKD1, KCNH2, HADHB, PSME3, BNIP3, SGPL1, CYP7A1, GCM1, PATZ1, YY1, HTR2C, RUNX3, ULK1, SRSF11, RNF123, PSMD9, XIAP, CCNB1, PIAS3, CD151, CYBB, BIRC5, PRDM1, RNASEL, DAB2, DLL1, KIT, HOXA10, FHIT, FOSL1, PDGFC, EP300, KLB, DDIT4, BMPR2, FZD5, CA2, SLC2A1, AGO4, DAPK2, REST, ERBB2, HNRNPA1, RARB, SLITRK1, SLC16A1, RXRA, MAFB, EIF3J, LRP1, PRKACB, CHUK, ATP5F1B, ATXN1, ZBTB11, CDK6, RTN4, SMARCC1, RAP1B, FOXO1, EIF4E, BMAL1, CBX4, MDM4, CCN2, MAGI2, ADCY6, MDM2

Column: mmc5.xlsx-TotalGO-Unnamed_109
Caption: Multimedia component 5
Genes (497): RERE, SNAI1, PRKAA1, LTF, SMARCA4, EGFR, DNMT3B, DOCK3, FGG, HNRNPU, SOX4, HIPK3, BIRC5, ADCY6, AR, CBL, UBA7, RORA, MYO1D, TRIM11, EYA1, PIK3R1, ACSL1, CCNA2, CLU, IGF1R, SPP1, CDC7, HTR2C, UHRF1, GAPDH, FGF7, KDM2B, NTRK3, EP300, IGF2BP1, NR1H4, PLXNB1, CDK16, LRP1, CLOCK, CDK4, SELE, MAP2K1, ANGPTL4, TBK1, EFEMP2, PROX1, HOXB5, ZAP70, USP13, ECHS1, NDST1, DDR1, PIK3CB, BCL11A, PCNA, BCL2L10, CPEB2, STX16, RHOA, RHEB, SGPL1, CDH2, TNK2, GDNF, TRIM24, TP63, TIAM1, RAB12, ATP5F1B, MSLN, DAXX, SOD1, KLF11, KDM6B, ICAM1, BTK, HIF1A, COL5A3, ATG4B, SOX9, MAP2K7, KDR, PTEN, TF, BMPR2, TGFB3, NOTCH3, BCL10, YAP1, MTPN, ZBTB4, CDKN2A, GPNMB, S100B, APOE, NOB1, ATG5, TGFBR2, CXCL10, WNT1, CDK8, MTOR, ARHGAP26, CPEB3, TLR4, SRSF11, NTRK2, NR5A2, FGA, SRGAP2, IL12A, NR3C1, ABL1, PRKCE, ATF4, MYLIP, CDKN1A, TGFBR1, PRKDC, TNFRSF10B, PPM1D, MSH2, SMARCC1, MAP4K3, TRIM32, PLXNC1, HDAC6, TICAM2, GRB2, TNIP2, MYB, PLAU, CREB1, LCOR, TAB3, HDAC4, ROBO1, DUSP10, CD40, GATM, ESRRA, SMAD1, HNRNPK, RIN2, SFPQ, ILK, YOD1, ARHGEF2, SOCS6, MGMT, PAX8, BBC3, SYK, IFNGR1, IL13, DNM1L, JUN, TNFSF13B, PIAS3, IL13RA1, RDH10, PRKAR1A, ATM, EDN1, LPL, SMARCD1, MXD1, VHL, ITGA5, TBXT, PAK4, RBBP4, TLR3, IL10, YWHAG, MFN2, SRF, CIT, IL6R, EZH2, ULBP2, RET, EGLN1, FOXA1, POU5F1, TCF3, PRKCZ, INPP5F, HNF4A, IDH1, PIK3C2B, BSG, JARID2, RCOR1, E2F1, CDK6, TNKS2, FGFR2, EN2, PTPN11, TUSC2, JUNB, PCGF2, ABL2, POSTN, DAPK2, PPARG, PPM1A, UQCRFS1, CYP7B1, MEOX2, SPRY2, SSRP1, SHANK2, GLI3, APOA5, GSTP1, BACE1, FURIN, ACSL4, SMAD3, ARPC5, NMI, MSH6, STAT3, STOML2, FZD3, CUL5, AGO4, CBLB, OLR1, EIF4A1, ANG, DYRK2, XIAP, HOXA7, GPD1, CXCR4, SKI, PDGFRA, MAP3K12, MECP2, PAM, AXL, PKN2, CCNL1, NR4A3, TICAM1, IMPDH1, PAK2, VEGFA, CUL2, APP, LIN28B, CSNK1A1, KLK6, EEF2K, RAF1, ANAPC16, EPHA5, WNT7A, MMP14, HIPK1, TGM2, APAF1, CCNE2, MAP3K1, IL34, NLK, EED, CCL5, PRKD1, RUNX2, HPSE, GSK3B, ICOSLG, TRAF2, AKT1, FGB, CYBB, MYLK, CCNT1, IL17RB, SMO, BCL2, HMGCR, IGF2BP3, CACNB2, ERBB2, SHC1, SPHK1, FADD, SIRT2, LZTS1, EIF2S3, DOCK7, ELF5, RICTOR, IGFBP2, MYBL1, WNT3A, JAK2, SIRPA, NARS1, TAF5L, PPP2R1B, FOS, SMAD2, TGFA, SFRP2, FZD5, KIT, BTG2, PAK1, NCOR1, SYT1, WNK1, PDLIM7, TPM1, FMR1, HOXC13, CCL20, SNX6, NOTCH2, TNFSF12, DERL1, PHC2, AURKB, SLC11A2, TFAP2A, MMP16, ARL6IP5, CD24, CDX2, SNAP25, SERPINB9, FBN1, DLL1, FOXC1, RRAS, SLC2A1, NFIB, IFNB1, DAPK3, GATA6, HRAS, BCL2L11, WNT4, SUZ12, IRS2, EIF4E, CEBPB, BCL6, S100A9, APC, RAB13, PROS1, PTGER4, TRAF4, CBX4, ATF3, PSIP1, SUFU, PTK2B, SRC, PPARGC1A, LIMK1, GCFC2, PDGFA, SPARC, TBXA2R, HNF4G, YY1, ITCH, ATR, MYC, PRKACB, ATXN1, SATB1, ANXA1, NOS3, UBE2C, ERCC2, E2F3, TRAF6, WT1, HIF1AN, MCC, PIK3C2A, TBC1D2, CTNNB1, BMP2, UBE2N, TNFSF11, CCN2, DUSP2, CSF1R, RAD21, NF1, RAB23, TCF12, TIMP3, PIK3CG, RBL2, PRKAB1, HDAC2, PRKCB, MAPK7, NTN4, BID, BCAR1, RB1, PLAG1, PIK3CA, KDM5B, SMAD7, SNCA, SRR, INSIG1, ZEB1, GATA3, EPHA2, ATP4A, PDGFC, TP73, ERBB4, IRF1, HK2, EIF4G1, FOSL1, MYO10, ACTG1, PDGFB, NR2E1, RTN4, CDKN2C, TTK, RAB10, RBBP8, PDE7A, TNF, IGF1, FOXF2, IL11, CRKL, PRDX1, PPP1CC, BCL2L1, RPTOR, CSF1, SKP2, INHBB, JAZF1, FOXO1, LAMP1, SOCS4, RAB1A, RAC1, CCNE1, CCNB1, PTK2, KREMEN2, COTL1, TP53, RAB18, MYCN, PHLPP1, SMAD4, MET, PRMT5, SRSF1, KLF4, PTPN1, ARNT, NR1H3, CDK19, MAP3K14, CCNT2, CXCL12, STC2, ITGA6, CDC42, GRM7, REL, POU2F1, NOTCH1, RAB1B, GJA1, SLC16A1, SYCP1, PIK3CD, ABCB11, SND1, LGALS9, GNAI2

Column: mmc5.xlsx-TotalGO-Unnamed_110
Caption: Multimedia component 5
Genes (487): HNRNPD, SOX7, GNAI2, CDKN2B, ITCH, HOXA1, SNCG, SAMHD1, SSX2IP, PRP4K, TCF3, APC, ELF5, PAK4, SPRY2, ADCY9, GDNF, MAPK14, H2AX, INSIG1, TNF, MYD88, CCL7, COTL1, XIAP, SOX9, LOXL2, PRDX3, CD24, LRP1, SEMA4D, SMAD4, BCL2L1, BTG2, EEF2K, NR1H3, APOA5, ABL2, STAT5A, CDH2, CCNE1, IQGAP1, BRCA1, PIEZO1, SNCA, DDIT4, TP53INP1, MEF2C, CCNT1, IRF2, SMAD3, LRP6, CLTC, IRS1, LIN28A, FGFR2, SYK, CXCL12, CUL2, MCAM, ANXA2, TIMP3, SH2B1, MDM4, DVL1, PLAUR, TGFB2, PRKCD, IGF1, ACVR1C, DOCK3, TFAP2A, ITGB3, PRKCB, MASTL, CPEB4, PRMT5, STX16, MAPK3, FGFR1, CHEK1, PDGFRB, FCGR2B, CREB1, NRP2, PRKCH, PTK2, IMPDH1, MAP3K7, STIM1, FASLG, CXCR4, RELA, HDAC6, KCMF1, AXL, TWF1, MLH1, INPP5F, BUB1, DYRK2, YY1, MECOM, NOTCH1, HLA-G, RAD51, AMOT, CXCL5, TSPAN14, JMY, ARID4B, NPAT, NEDD4L, HDAC4, NR2E1, FGF7, ERN1, RASA1, REST, VSNL1, GSTP1, FOXC1, RAB18, TLR3, RAD50, ERBIN, ARHGEF2, STK11, TGFBR2, CASP7, NOS3, TAGLN2, ATG5, KCNN4, DNM1L, CCDC88A, MYH2, EDN1, MXI1, CEBPB, ERBB4, EGLN3, NUMB, HDAC1, CAPNS1, SOD1, PATZ1, LEFTY1, IL6, IL12A, MAP3K8, JAG1, PDGFA, TOMM20, KDR, CERS2, INPP5D, KLF2, LDLR, MET, ACSL1, HOXB8, GADD45A, EZH2, KIF26B, YES1, SIRT2, PPARGC1A, MTOR, GRM4, EED, MXD1, BTK, RERE, RTN4, TP63, FOS, TYMS, MAPK7, MEOX2, OLR1, PAX8, YWHAG, IKBKB, UBE2I, ARHGAP5, PRKACB, CDK4, ST3GAL1, RUNX3, DPYSL2, CDC25A, RCOR1, KLF13, ATAD2, PPP1R10, IL4, WNK1, DDR1, MECP2, KLF4, PTCH1, RHOA, SNX6, ATM, CASP8, ILK, PBX1, ULK1, PROX1, ARID3A, PBRM1, NAV3, IGF2BP3, NCAN, ATP5F1B, KLK10, CDX2, BRCA2, SRSF1, CLOCK, RXRA, PIK3CA, PHC2, PKNOX1, METTL3, DERL1, SMURF1, HDAC9, TP53, SOD2, TNFRSF10B, RAF1, AR, HAL, COL1A2, POU2F1, PIK3C2A, MAP3K5, RASGRP1, HOXA10, MEF2A, HK2, WNT7A, CAB39, TLR2, RAX, SOCS1, CTNNB1, ANG, ACTB, ZNF513, CDKN1A, BCL10, ADAR, ENG, SFRP2, ANK2, TWIST1, NKX3-1, WASF3, DUSP10, HDAC2, CYLD, ARF4, TNFRSF12A, MSH2, FMOD, GRB2, RORC, STAT5B, ABL1, SRC, HMGB1, TTK, FKBP1B, CDK2, CXCL8, CACNA1C, GNAI1, HMGB2, HAS2, MAP3K9, MAGI2, BCL9, YWHAZ, NOB1, ETS2, MEN1, JAK3, ACTR2, TERT, SKP2, SPRY1, FOXP3, SDCBP2, ITGA5, IFIT2, THRB, BMPR1A, ZAP70, PIAS3, SHC1, COL10A1, TCL1A, POU5F1, KIDINS220, PRKCE, WNT3A, SIRT7, FADD, MAP2K1, FGB, MAP2K3, GCFC2, INHBB, ATXN1, TRAF6, MTA2, TSG101, PKD1, RGS2, FRZB, CUL5, LDHA, CAMK2D, BRMS1, NPC1, S1PR1, BNIP3, IL6R, SUZ12, NMI, POSTN, PKN2, VEGFA, ICAM1, TRAF7, APP, EGFR, SRCIN1, KIT, PTPN1, FZD5, BTRC, SPAG9, LEF1, FOXM1, CCND2, CNR1, TCF12, KLF11, BASP1, SAP30L, HIF1A, STAT3, PIK3R1, MYC, JAK2, ERCC8, SLIT3, NR3C2, ADCY6, PIK3R3, ALK, KLB, ETV1, ZIC3, IGF1R, PAK2, MTA1, CAPRIN1, TGFA, MTTP, MEF2D, WNT4, DYRK1A, FOXG1, NCOR1, ASZ1, GLI3, CDH1, BACH1, FANCA, SMAD2, SMAD7, TRAPPC2, LTF, SIX2, RHOC, BAX, BBC3, CKAP5, GREM1, DAB2, RPL11, MYCBP, TRAF2, RPIA, AKT1, RPS7, PDLIM5, PAK1, NANOG, BID, HSPG2, CDK3, FLOT1, DAXX, NF1, PIK3CG, GNA13, CHRM1, TIAM1, GPC3, PCBP1, JUN, TGFBR1, PIK3CB, GRB10, NFIA, RAPGEF2, NR4A3, CAMK2G, PTK2B, RAP2A, KIF1B, MRE11, PRKCZ, NOTCH3, DUSP2, PCBP2, IGFBP5, APOB, IL25, HOXB7, TSHZ3, BCAR1, CCNL1, LIF, GATA3, ESR1, NASP, ANGPTL4, TP73, ERBB2, EFNA3, PLK1, BRPF3, HPGD, FGF8, JUNB, CCR6, MPRIP, STAT1, ATG16L1, NOTCH2, SMAD1, TNFAIP3, DLC1, CPEB1, MYBL1, CTBP1, EPHA2, CYBB, PA2G4, PHLPP1, SIAH1, BMP7, PDE4B, KRAS, NR5A2, ELF4, MDM2, SET, IL13, CTCF, PIK3CD, POU4F2, FAS, VHL, MAP3K10, SAPCD2, PIAS1, PIKFYVE, SLC34A2, NFIB

Column: mmc5.xlsx-TotalGO-Unnamed_111
Caption: Multimedia component 5
Genes (479): HOXB5, CD44, MYO1D, IL10, MYLK, ATG7, PPARGC1A, TGFBR2, STK4, BMPR1A, COTL1, ATP4A, BRAP, KLF4, TNKS2, CASP3, FBN1, KLF2, RYR3, USP13, REL, BMP2, MECP2, ARL5A, BACE1, ANXA2, ACKR3, ANAPC16, FOSL1, PRKAA1, BCAR1, CSF1, HDAC1, INTS6, PKP4, CLTC, PTPN1, LEF1, FOXC1, NTRK3, MYCN, DOCK1, SRC, NR3C1, PTGS2, GMNN, BECN1, NEO1, JAK1, FANCA, CSNK1A1, SOD1, BID, ATP5F1B, IFITM5, MSLN, IQGAP1, CD93, STAT3, EDN1, VEGFA, ABCC2, RET, ATG4D, WNT7A, CEBPB, CALCR, MITF, CAV1, ICOSLG, SRR, PRKCE, RBAK, SMAD7, CXCR4, RERE, PTK2B, BASP1, MECOM, THRB, BIRC5, SMARCC1, RAB5B, SMO, NOD2, EEF2K, PRKCD, RNF2, MLH1, CBX4, FOXA1, SRSF1, CTNNBIP1, SMURF1, ZBTB4, FMR1, SLC26A3, HDAC2, NMI, TP63, CARD11, SOCS4, HDAC4, JAZF1, TNFRSF11A, MYLIP, BRCA2, MICA, MCM8, NR4A3, TCF21, CDK1, CXCR2, DDIT4, KRAS, DOCK5, BTRC, SMAD2, TRAK1, CTNNB1, HNRNPA1, CD8A, GATA3, PRKDC, NTF3, DVL1, YY1, RICTOR, ATF3, EED, KSR1, NFIB, MYH2, AXIN2, LRP6, TNF, SKP2, HPSE, MCL1, IKBKE, PRKCZ, ZFP36, HIPK3, PER1, IL17RB, SMAD3, TICAM1, PIK3R3, SDC1, IMPDH1, FOXG1, RORC, CENPF, DPYSL2, CCND2, ACSL4, LAMP1, SOCS3, MMP9, LRRFIP1, SH3GL2, SATB1, ACTB, CD24, CBL, DHX40, ATG4C, TRIM32, PDLIM5, CDKN1A, PRDX3, PSMD9, MYC, APC, ROBO1, PIAS1, JUND, CCNT1, NPTX1, IGF1R, CACNB3, KLF12, IFNB1, ANXA1, ID2, LDHA, CA2, ITGB1, SPRY1, GCM1, ITPR1, FZD6, MXD1, HAS2, SNAI3, GREM1, PKD2, TIMP3, RASGRP1, GADD45A, DHFR, CXCR6, JAK2, QKI, TCF7L1, TBXT, JUN, FGF2, THBS1, CCL5, ERBB3, IRF1, ATF4, ZAP70, ZIC3, NR1H3, ZEB1, STAT1, CTBP1, MAP2K1, WNT4, EGFR, RRAS2, FGFR1, CASP8, KRT5, ARHGEF2, POLD1, DAPK2, HNF4A, APP, MDM2, TLR4, IGF1, FZD5, WT1, MUC1, TLR2, IKBKB, DUSP1, DLL1, PLK1, CDK16, PSAP, TBK1, HDAC8, NAV3, SMAD5, RUNX1, RHOA, DUSP10, FOS, FGB, NRP2, CD226, ITGA5, STAT5B, MMP14, AMFR, EGF, CDH2, PIK3R1, RBL2, RELA, HK2, MRPS27, CCNE1, METTL3, NDRG2, TFPI, RAD51, PTEN, MAPK7, SUFU, CDK4, OXTR, AR, AIP, XRCC5, LIN28A, KAT2B, TGFBR1, EP300, TAB2, AKT2, TNK2, IDH1, BMPR2, LLGL1, FOXO1, CCR1, DAB2, CXCL5, PAK1, ROCK1, OLR1, EPHA2, TICAM2, PDGFA, IRAK1, DET1, ZEB2, CYP2U1, COPS5, SECISBP2, IRS2, ANG, EPAS1, FEN1, NASP, CAMK2G, COL3A1, HDAC9, PTK2, RCOR1, RPS7, SEC24D, TBXA2R, ARHGEF19, NF1, MEIS1, MEF2D, INHBB, HES1, GAS1, S100A8, PROX1, HMGB2, IL6, ACTR2, NR1I2, ERN1, RAB1B, SNAP25, NEFL, KDM5B, ACVR1C, DAPK1, CCR6, MGST2, STIM1, PKN2, CCRL2, HIPK1, RUNX2, BCL2, S1PR1, IL12A, VDAC1, FOXP1, ATM, VEGFC, ARL6IP5, NOTCH2, MAPK3, GNAI2, PROS1, UBE2N, AHR, SHC1, VMP1, IGF2BP1, NR4A2, MCM2, DKK2, BMP7, JUNB, INPP4B, CDKN2B, SDC4, PROP1, KCMF1, PDCD4, PRDX1, FGF8, PIK3CD, UBE2C, CXCL8, MEF2C, POR, FOXP3, MFN2, DYRK2, NOTCH3, NTRK2, HRAS, PRKACB, PPM1D, WNT10A, RORA, ELMO2, HERC4, MAP3K12, RTN4, SIRT6, IGF2, FKBP1B, PICALM, TNFAIP3, JARID2, RAB10, TGFA, ELF5, CDKN2C, G6PC1, TAF5L, HIF1A, HDAC6, IL6R, ATG4A, CLU, TXNIP, ERBB2, MAP3K5, GOLT1B, BTK, TRAF6, FGFR2, NODAL, STMN1, RAD50, DNM1L, YWHAG, MCM3, TP53, SAMHD1, ATR, IGFBP2, EIF3A, BMPR1B, GATA6, HMGB1, MTOR, PKD1, PRDM1, PTGER4, LATS2, GSK3B, DICER1, ZFYVE9, PDGFRA, RASA1, TACSTD2, NR1H4, UBE2I, FOXM1, NCAM1, FLOT1, SNAI1, CDC42, TGFB2, SDCBP, MGMT, FLOT2, TSG101, ARL2, ERBB4, PBRM1, GRB2, NR2E1, EGR2, SERPINI1, UCP2, HMGCR, NLRC5, ADCY6, APAF1, PIK3CA, PRMT5, LAMC2, POMC, PLXNB1, CYBB, LEFTY1, HOXA9, KCNN4, TIMP2, RB1, CD40

Column: mmc5.xlsx-TotalGO-Unnamed_112
Caption: Multimedia component 5
Genes (476): BMPR2, PIM3, FGFR2, CLTC, GSTP1, JAG1, PLXNC1, PIK3CG, BTG1, DEFB4A, SOX2, NCOR2, UBE2I, PTPRF, RELA, PPARG, IFT88, HNRNPD, TUSC2, CD226, APOE, ERBB3, TNIP2, SCARB1, HOXD8, ZEB2, BTG2, SATB1, RAX, SPRY4, SKI, HDAC4, ARF4, AURKB, RB1, PRKDC, KLHL5, RRAS, TWF1, GATA3, CPEB3, EHD2, NR1I2, CDK4, NODAL, DAXX, EEF2K, ARHGEF19, WT1, VEGFA, PHLPP1, FMR1, ARHGEF2, ZNF561, CBLB, MBD2, RAD23B, CDK6, GLI3, BUB1, REST, SMAD2, EIF4A1, PLXNB1, SPHK1, USP14, BCL2L11, EGLN3, YY1, KLF11, MET, PTK2, TTK, PIK3R1, MSH6, IL12A, CSF1R, HOXB7, CYBB, ADCY6, TTF1, CCNL1, FGF8, DND1, TRIM71, MTOR, WNT1, BDNF, NCAPG, KIDINS220, MMP9, SPP1, ABCA1, ABL1, PTGS2, DVL1, TNFAIP3, SPAG9, NR5A2, MTDH, TIMP3, PRKCZ, BMAL1, GNAI3, ERBB2, DEFB1, PAM, MAP2K3, SIRT2, FOSL1, RUNX2, RASGRP1, SREBF1, EYA1, SFRP2, PITX1, KLB, TNFRSF11A, DLC1, TRPS1, RIN2, IGFBP5, PEBP1, MECOM, BBC3, NTF3, AR, PRMT5, GADD45A, IKBKB, EP300, ICAM1, BECN1, CXCR6, POLE3, MAPK8, CYP7B1, PPARGC1A, ABCG2, IRF2, YAP1, HOXC13, PPM1D, PDE4B, CASR, P4HB, PRKCD, CDKN2B, GRM7, EZH2, FANCA, FZD5, SMARCC1, HDAC2, GDNF, TRAF2, RGS2, FMOD, ASF1B, ACVR1, CCN2, DERL1, NOX4, PA2G4, TRAF4, YWHAG, STAT5B, ZEB1, FSCN1, SMURF1, H2AX, LOX, ITCH, ECHS1, SRR, CD93, SMARCA4, TGIF1, FZD3, LIF, HMGB1, CCL5, SAMHD1, HMGB2, LRP6, CAMK2D, CCNA2, CCR1, TLR4, DAB2, UBR5, BRCA1, ITGA9, LTF, IL18, EPHA5, CDC42, PAK1, SFRP4, MAGEA2, TP53, HMGA2, CAB39, PRKD1, RAB13, APAF1, CD40, RICTOR, KIF23, BTK, MAP2K1, ACKR3, DAPK3, LOXL2, CXCL8, IRF4, PRKACB, ERBB4, COMMD1, CDK1, MAPK3, EIF4G1, UPF2, FGA, DLL4, PRKAA1, SELE, TP63, IGF1R, PROX1, ESR2, MEIS1, ACVR1C, TLR7, BMP7, ATG4D, TGFB2, RCOR1, DOCK1, LATS2, BCL6, PCNA, SRGAP2, SLC16A1, TIMP2, ATG7, SMC1A, RDH10, IGF2, JAK1, SPRY3, THBS1, COL1A2, LEF1, PTX3, FCGR2B, E2F1, TNFSF12, FURIN, ATF4, EIF2S1, PAX8, HTR2C, GNAI2, IL1B, VLDLR, TAB2, POSTN, HOXA7, ABCC2, APOB, TERT, FKBP1B, MUC1, ITGB1, HSPA1B, PKP4, AMOT, EGFR, ROS1, SDCBP, HMGCR, CSF1, CTNNB1, EGF, GRB2, HLA-G, XRCC2, ATF6, AIFM3, IGF1, MEOX2, PPP2R1B, MAP3K7, KIT, STAT6, NABP1, TCF7, KDM4A, ANGPTL4, SH3GL2, INSIG1, PTPN1, FOXF2, NOD2, KAT2B, POLD1, TGFBR2, ULK1, RBFOX2, RBP2, RNF2, KRT5, NCOA3, IL6, SETD2, S100A9, FZD7, PIK3CA, NLRC5, SMAD4, CXCL10, LIMK1, SOX4, NRP2, NR4A3, ACSL1, METTL3, BAX, GATA6, COL3A1, POU4F2, HDAC9, CNR1, MMP14, SRC, SOX9, JAK2, VDAC1, CCDC88A, RHOA, COL4A2, ACTB, MCM2, MGST2, BCL10, TRAF6, KLF4, PTK2B, SMARCD1, EGLN1, COL5A1, PICALM, PSAP, CCR6, CBL, NCKAP1, IDH1, DGUOK, PAX6, CD24, MAP3K9, AXL, PAK2, CHEK1, IL10, CCNE1, RXRA, CACNB2, INPP5A, KCNN4, EDN1, KCNH2, TRIM32, TNFRSF12A, MITF, ZFP36, BMI1, SMAD7, GJA1, MPL, LEFTY1, ITGA6, RAD51, S100B, STAT3, ERCC8, LGALS9, MAP3K1, CAMK2G, HSPA8, TIAM1, CHUK, PDGFA, ARL6IP5, DPYSL2, GREM1, NPC1, FASN, IRS1, PMEPA1, BCL2L1, MYCN, MMP24, NOTCH1, REL, CTBP1, NR0B1, DTL, KDR, MRPL18, PLK1, MMP7, TICAM1, HNF4A, PDCD4, NCOR1, CCL7, RNF123, CASP3, CXCR2, MTPN, HAS2, PRKAR1A, FGG, ABL2, HSPG2, TNFSF13, FADD, ATAD2, SSX2IP, WNT7A, FOXO1, PKNOX1, RASSF2, CYLD, LDOC1, IGF2BP3, NR1H3, HIF1AN, FOXP3, RAPGEF2, SUFU, RAB11FIP2, CAV1, MDM2, LEFTY2, AKT1, N4BP1, HNRNPU, TLR3, PKD1, BCL2, SLC26A3, APC, CLOCK, IQGAP1, COL4A1, FSTL1, COPS5, MAP3K5, SLC2A1, CDC27, FOXE1, FGFR3, CLU, RARB, NFIB, GSK3B, ING4, PRKAB1, NEDD4L, EPHA2, NTRK2, PTEN, ANXA1
